Gene lists read by software from the paper's tables and supplementary files (Rummagene). Names were converted to human gene symbols, whatever the organism studied; row order is not kept.

Genes (6): DES, DSC2, DSP, FLNC, JUP, PKP2
Column: v1.xml-Table_1-Gene

Paper: PMC13593210
